Source: Rummagene, which extracts columns of genes from supplementary tables. Genes are given as human symbols even where the study used another organism, and not in the table's order.

Genes (5): TSHZ3 CAVIN2 FIBIN PCBP4 KIF1A
Column: 12919_2018_Article_127.nxml--Unnamed_11
Caption: Bonferroni thresholds for significance at a **1**  Top 5 individual CpG sites and the top 5 genes identified by VC-score and PCEV approaches that are associated with HDL and TG changes, using unrelated and familial individualsGenesKIAA1199ETFALAMP1CHMP6JAKMIP3TSHZ3FIBINPCBP4SDPRKIF1A

Paper: PMC6157033
